Paper: PMC11848167 (part 2 of 2)
Gene lists read by software from the paper's tables and supplementary files (Rummagene). Names were converted to human gene symbols, whatever the organism studied; row order is not kept.

Column: ALZ-21-e14476-s002.xlsx-OPC-Unnamed_1
Genes (48): VSIR VWC2L KCNC2 MT1X IGFL4 GABRB2 RSPO4 KCNH1 ALDH1A2 LRGUK ADAMTS7 NEURL1B ARHGAP18 TSPAN18 RASD1 CCDC192 MYBL1 F12 SLC5A6 ABTB3 COL5A3 CHRDL1 SULF1 RDH10 REXO5 GYG2 MARCHF3 PFKP TMEM229A FKBP5 TBC1D3D HSD17B13 VSNL1 PLCD4 RAB17 EIF4A3 RYR3 CTHRC1 ADM CLEC4A C1R RAB39A LOXL2 SSUH2 GULP1 TNC ZNF497 ING2

Column: ALZ-21-e14476-s002.xlsx-Vasculature_cells-Unnamed_1
Genes (164): CSNK1E SLC7A2 CSF3 FGF2 GRK3 FOXD1 ANK2 SLC9B2 CIZ1 MAF TCIM FBXL3 RBFOX1 NELFB PPM1E SLC47A1 LRP8 SLC6A17 COL14A1 ALDH1L1 AGBL1 SPSB3 NACC2 ZBTB7C SPTLC3 NOVA2 SORBS2 ABTB2 RPL14 SH2B3 TIPE1 SPATA6L SNCAIP DTX3 BACH2 ACER2 GRIA4 SYDE1 PI15 MT-ND4L LMOD1 KPNA6 PRDM6 DTNA ITPRIP AGPAT5 UFD1 HSPA12A SCARB1 VPS4B RASGRP3 MTMR14 STAT5B RNF41 GPM6A FNBP1L ARHGEF40 FAM219A RBMS2 CADM2 DOCK6 STARD8 IRF1 PLEKHG1 DES SART1 DPP10 GBA2 OOEP CNTN6 DEPP1 PLEKHA6 TRPM3 EGR1 GRK2 COL15A1 ADGRE5 TBC1D12 ZBTB38 GAS6 MT1X LAMB1 RANBP3L INPP5D NTN4 IQSEC1 ADAMTSL1 HBA1 GALNT7 PPARD SLC16A9 SGPP2 PAQR5 AP1G1 DCDC2 SINHCAF JAKMIP2 CRIP1 SLC41A1 TPM2 MT1M ANKRD36B PALD1 SCARA5 FGF1 ANKRD62 FBXL7 HBA2 C8orf34 AKAP6 KCNMA1 FAM20A PARVB TRIB2 SEMA3F TUT7 GRTP1 RAPGEF5 RYR2 C1S PDE1A SUSD5 PPP1R3C SEMA3C MARCHF1 FZD9 MYH11 DSTN PPP1R14A KCNIP4 COL8A1 CASS4 SCN4A TGFB1 PTGDR NIBAN1 FCHO2 SULF1 TLN2 IL17RA RGMA FHL3 RPL21 KCNE4 UPF3B MANEA PDGFD ADAMTS17 PCF11 ZBTB7A SEC22C COL9A3 SLC26A7 ADGRV1 MAP7 MCTP2 AFF2 A4GALT FERMT1 TMEM44 RASIP1 NRG1 SCAF1 MCF2L

Column: ALZ-21-e14476-s003.xlsx-Astrocytes-Unnamed_1
Genes (54): GATM BCL2L1 CHPT1 ME1 TPI1 BNIP3L SLC25A33 ALDH7A1 PRDX5 ACSS3 ACO1 CYB5A VDAC2 GPI HSPD1 GLDC TKT PTRH2 CYB5B MSRA OXR1 CLIC4 SLC25A18 TARS1 TMEM65 CHCHD3 SLC25A12 SLC25A29 LDHB PCCA CHDH ACADVL CHCHD6 SLC25A37 AHCYL1 OSBPL1A GLUD1 HK2 PREPL AKAP10 ALDH1L1 PNPLA8 SLC16A7 HIBCH FTH1 MAOB MGST1 MPC1 CYCS KIF1B NDUFC1 PRELID2 ABCB9 SDSL

Column: ALZ-21-e14476-s003.xlsx-Excitatory_neurons_subgroup_1-Unnamed_1
Genes (109): GUK1 GOT2 OGDH ALDH7A1 OXR1 PDHA1 TMEM65 UQCRFS1 UQCC4 MTRF1L IMMP2L ECHDC2 LYPLA1 CHCHD10 BNIP3L MTHFD1L SLC25A37 OSBPL1A MRPL34 MSRA SLC25A22 GHITM MSRB3 NDUFC1 GAPDH LYPLAL1 NDUFS1 FHIT CPT1A ACACA BCKDHB GPI NUCB2 KIF1B MRPS27 UQCRH GDAP1 ACADS MRPL19 ABCB9 MRPL9 MICU1 UQCRB GOLPH3 ARF5 COX5B HIBCH ACO2 LAMC1 PRXL2A MOCS1 CHCHD2 SLC25A25 CRY1 SOD1 GLS VDAC2 TMLHE MRPS15 DDAH1 FOXRED1 FARS2 MICU2 BNIP3 MICOS13 OXNAD1 MCU AHCYL1 ETFDH SLC25A4 GSTO1 SLC25A36 LRPPRC MCCC2 BOLA3 MTG2 PREPL FASN CYCS FIS1 GRPEL1 TXNRD1 APOOL OBSCN PI4KA SLC25A3 UQCR11 ME1 LARS2 LYRM4 TOMM20 SLC25A27 COX7A2L HSPD1 IDI1 NNT OXCT1 PNPLA8 IDE STX17 ACADVL GLDC ACOX3 MTCH1 IDH2 DNM1L SCCPDH PMPCB CPOX

Column: ALZ-21-e14476-s003.xlsx-Excitatory_neurons_subgroup_2-Unnamed_1
Genes (275): MCUR1 MSRA MSRB3 CBR4 ATP10D DDX28 MAVS SLC30A9 C5orf63 ABAT FAM185A AKAP10 UQCRQ PARS2 STX17 MRPL57 MRPL41 GOT2 IMMP2L PPA2 GLDC FARS2 PRELID1 PARK7 QTRT1 GLS2 BNIP3L CRYZ NDUFA3 MGST3 NDUFB7 AK4 SLC25A32 PDK3 GLS HIBCH DBT GSTK1 MTFMT COQ6 BCL2L13 PINK1 NLN ACSL4 NDUFAF2 PI4KA UQCRFS1 SFXN5 GUF1 PHB2 COX7A1 SCP2 TUFM BCL2 SLC25A13 SLC25A6 AKAP1 OPA1 AUH ALKBH3 VDAC2 PICK1 VWA8 DUSP26 SLC25A12 SUGCT LDHD ATAD1 DDAH1 GDAP1 MRS2 SLC25A43 COXFA4 NCEH1 ARG2 NCOA4 PRDX5 MTHFD2L SLC25A23 BOLA1 PRDX3 TOMM20 ABCB9 CRY1 UQCRH NDUFS5 MPV17L2 VDAC1 SMDT1 MFN1 NDUFAF6 SDHC PAICS OGDHL CISD1 CKMT1B OXNAD1 SLC25A18 NARS2 DARS2 POLG DMGDH BLTP2 TOMM34 PDP1 MRPL50 PRELID2 DNAJA3 AK3 MRPS30 SFXN1 PDP2 PTRH2 BAX ACACA NDUFS8 C6orf136 IBA57 COX7A2L FBXL4 RDH11 SLC25A40 GLRX5 UQCR10 MRPL28 IDH3A PTGES2 ME3 STARD7 AIFM2 KARS1 HMBS IDE FASTKD1 SLC25A3 KGD4 LONP1 CMC2 FAM162A ACADM CHCHD5 FDXR TIMM10 PPM1K MCCC1 SUCLG2 TPI1 SLC25A33 SLC25A4 PDHX QDPR SLC25A15 MPC1 MRPS6 CRLS1 COX11 GLUD1 CS CHCHD10 TOMM22 NDUFB2 FIS1 MICU1 SPG7 UQCRB RAB24 SERAC1 COA4 NDUFS1 RCN2 NDUFA1 PTGR3 PCCA TOMM7 ALDH3A2 DUT ATXN2 SLC16A1 SUCLA2 CHCHD3 PREPL THNSL1 MRPL2 MRPS21 LYRM4 MRPL33 PTPN4 MFN2 TMEM126A MRPS5 AIFM3 MDH1 MPC2 ELAC2 SAMM50 KMO NT5DC2 OBSCN GOLPH3 DNM1L TIMM17A EEFSEC HAGH SLC25A27 ABCB7 NDUFS2 ALDH1L2 ACADVL BNIP3 NUDT2 MAOB COQ5 GAPDH SDHA ARF5 ME1 MRPS27 SOD1 LAMC1 ATIC METTL15 AHCYL1 OXCT1 C1QBP FKBP8 PRXL2A COX7B HMGCL PPTC7 LDHB CKMT1A CARS2 MTX2 MRPL19 MICOS13 STOM FOXRED1 DHX30 LYRM7 NUCB2 OCIAD1 OAT MRPL42 KIF1B ACOT7 MSRB2 BAD OSBPL1A TCAIM FHIT MFF RPS15A MRPL15 ISCU RHOT1 PMPCB TRMT11 PDSS2 MRPL54 MRPL24 SLC16A7 RPL35A YME1L1 HK1 GHITM VDAC3 BCL2L1 TK2 SND1 OXR1 LYRM2 PTRH1 SLC25A46 TTC19 RPS14

Column: ALZ-21-e14476-s003.xlsx-Excitatory_neurons_subgroup_3-Unnamed_1
Genes (365): ABAT COX11 OGG1 COX7A1 MRPL34 MIMS2 NMNAT3 TOMM7 BCL2L13 TPI1 ALDH2 KIF1B MDH2 NUBPL NDUFA12 RCN2 HIBADH DUT GOT2 COQ4 NME3 GLUD1 PMPCB TIMM13 SUGCT THEM4 FHIT HADHA NT5DC3 GPT2 TOMM20 ACO1 CYCS CHPT1 MRPS27 ATPAF1 COX7A2 OXCT1 SLC25A23 ME2 SLC25A11 TKT SLC25A13 IDH3A BNIP3 ABCD2 ISCA1 FDPS IMMT ATAD1 HK1 CPS1 OPA1 PNPT1 SMDT1 CHCHD10 HINT1 CBR4 PCCA MFN1 MRPL42 MICOS13 PRDX3 VWA8 NDUFB4 HSPD1 OBSCN NCOA4 NIPSNAP1 MRPS22 PINK1 AKAP1 SLC25A22 LACTB2 GPD2 COX5B LAMC1 DHRSX SLC25A46 CKMT1B UQCR10 FASTKD2 PDSS2 ME1 DCAKD DLD SLC25A4 NDUFC1 FOXRED1 TUFM UQCC1 MTIF3 HSDL2 TTC19 NDUFS3 L2HGDH PDHX DAP3 PDK1 NDUFA5 OSBPL1A FARS2 HAGH ACADVL NDUFB2 SLC25A12 GPI DUS2 ACOT7 CKMT2 PC TIMM44 COX7C FIS1 CHCHD2 TRMT61B HSPA9 TRMT11 MGARP CRLS1 GLRX2 NDUFB3 ACAT1 STOM GPX4 GSTK1 PPWD1 DMGDH TMEM143 SLC25A25 PLGRKT FAHD2A AK4 PRDX5 IDH2 SLC25A43 CLYBL NDUFAB1 CA5B MRPL18 NCEH1 IDI1 SOD1 MRPL16 LONP1 NDUFB9 ATXN2 MRPL3 MGST3 SPG7 ISOC2 FAM162A MRPL57 MICU2 ACAD10 RMND1 SLC25A37 OXNAD1 METTL8 HSD17B4 NDUFS2 PDK3 MRPL20 VDAC2 NLN GRPEL1 NDUFS8 ACSL4 PACSIN2 GOLPH3 IMMP1L CRY1 PISD LYRM2 BCL2L1 PPA2 RPS14 NDUFS7 SHMT1 ABCB9 SETD9 FBXL4 OAT GHITM MRPL27 CEP89 ALDH1L2 NDUFB5 CCT7 PDPR TRMU OGDH NDUFS1 DDAH1 NDUFV1 TOMM40 CHCHD3 ARF5 MPC1 DUSP26 SLC25A42 SLC25A3 NDUFAF2 MDH1 DNAJC11 AGK HINT3 PTS CPT1C MTX2 MTFR1L PTPN4 C6orf136 AASS BID MRPS5 ACACA MFF ME3 LYRM7 RPL34 MRPS26 ECSIT MRPL55 GLRX5 VDAC1 SLC25A32 PCBD2 MRPS25 ABCA9 METTL15 NDUFA10 UQCRFS1 ATP10D GDAP1 PNPLA8 KGD4 PRELID2 IMMP2L ACSL1 RHOT1 METTL17 PI4KA OCIAD1 MAOB MTHFD1L MPV17 PRELID1 NDUFB6 SPTLC2 MRPL15 COA1 BCKDHB UQCRC1 COX6B1 COX7B FKBP8 BCL2 UQCRC2 BNIP3L DHCR24 MRPS21 GAPDH PARK7 SLC25A33 FTH1 CARS2 ALDH18A1 RARS2 MRPL41 SLC16A7 SFXN4 SDHA LARS2 AURKAIP1 COXFA4 NARS2 MGST1 PREPL FASTKD1 MRPL33 HADHB LYPLA1 AKAP10 BPHL MGME1 SND1 EEFSEC YME1L1 ABCD3 SECISBP2 MSRA COX6C MTHFD2L PTGES2 C1QBP MRPS18B UQCRQ IDH3B SLC25A5 ISCU AUH CMC2 COX5A MTHFD1 GADD45GIP1 XPNPEP3 CKMT1A METAP1D NDUFA2 MSRB3 AHCYL1 NDUFB11 OXR1 GSTO1 QDPR BDH1 SLC25A21 APOOL PDP1 SLC25A29 ALDH7A1 RPL10A SLC25A6 PRXL2A AGPAT5 MCU GLS2 HIBCH MCCC1 PPM1K STARD7 LDHB LONP2 BCAT2 TMLHE SDHC TCAIM MTCH1 ARMC10 MCCC2 GUK1 MRPS34 TMEM65 PDSS1 SSBP1 GK SFXN5 VDAC3 NBR1 CPOX SDSL COX4I1 SLC22A4 MICU1 GLS SLIRP MTFR1 MYG1 COX19 PDHA1 SUCLA2 PHB1 SLC25A16 ACYP2

Column: ALZ-21-e14476-s003.xlsx-Immune_cells-Unnamed_1
Genes (5): CMPK2 DBI UQCRB SLC25A37 RPS18

Column: ALZ-21-e14476-s003.xlsx-Oligodendrocytes-Unnamed_1
Genes (101): MRS2 PDHX GATM TIMM23 FHIT MRPS25 DDAH1 TIMM9 ATAD1 ANGEL2 MTX2 GK ACOT13 HSD17B4 CPT1C BCL2 NDUFB4 TMEM177 OXR1 COQ9 PTRH2 ALAS1 SLC25A18 FH CPS1 SLC25A13 UCP3 SLC25A16 TMLHE ME1 AK3 DLD GPI SLC25A53 ACSL4 AUH NME6 PDK2 ACADSB NARS2 CBR4 GDAP1 CPOX CYP27A1 DMAC2L MMAB MRPS6 IDI1 SLC25A29 ACADM CHCHD3 PGS1 PICK1 SND1 ALDH3A2 IMMP1L FDPS TYSND1 MIX23 CISD3 VWA8 DLST FARS2 PDHA1 COQ6 SDHB CLIC4 PTPN4 ATPAF2 BCL2L1 MIPEP ACP6 HADH PPA2 AARS2 BCL2L13 TXNRD2 MSRA CYB5R3 BNIP3 PDK4 QDPR CCDC90B TTC19 IBA57 COX10 ABAT FASN OSBPL1A THEM4 BLTP2 RPL34 ACOT9 IDE PDPR MRPL13 ACACA HMBS ACYP2 TOMM40 GPT2

Column: ALZ-21-e14476-s006.xlsx-Astrocytes-Unnamed_1
Genes (7): MT-CO3 MT-CO2 MT-ND1 MT-CO1 MT-ND2 MT-CYB MT-ND3

Column: ALZ-21-e14476-s006.xlsx-Excitatory_neurons_subgroup_1-Unnamed_1
Genes (8): MT-ND3 MT-ND4L MT-ND5 MT-ATP8 MT-ND1 MT-ND4 MT-ND2 MT-CYB

Column: ALZ-21-e14476-s006.xlsx-Excitatory_neurons_subgroup_2-Unnamed_1
Genes (5): MT-ND4L MT-ND1 MT-ND2 MT-ND6 MT-ATP8

Column: ALZ-21-e14476-s006.xlsx-Oligodendrocytes-Unnamed_1
Genes (6): MT-ND3 MT-ND2 MT-ND4 MT-CO3 MT-ATP6 MT-ND1
